Paper: PMC7614330 (part 2 of 2)
Source: Rummagene, which extracts columns of genes from supplementary tables. Genes are given as human symbols even where the study used another organism, and not in the table's order.

Column: EMS171839-supplement-Supplementary_Table_4.xlsx-supplementary_table4_EPDC_marke-Gene
Caption: cells, respectively, suggesting fetal specificity. However, cluster 9 was equally split between stages with **4**
Genes (97): ALDH1A2, ALKAL2, ASPHD1, BCHE, BMP3, BNC1, BST1, C1QL1, C1QTNF3, CA9, CALB2, CARNS1, CBLN2, CCBE1, CCDC80, CDON, CFI, CGN, CLDN1, CLIC3, COL14A1, COL1A1, COL3A1, COL4A6, COL8A2, COL9A3, CPB1, CPE, CRB2, CST6, CXADR, DMKN, DSC3, ECRG4, EGFL6, EPHB6, EZR, FGF9, FKBP11, FLRT3, FNDC1, GAS6, GJA1, GPC3, GSTM3, HCFC1R1, HHIP, IGFBP2, KLK11, KLK8, KREMEN2, KRT18, KRT19, KRT8, LGALS2, LGALS3BP, LRRN4, LY6H, MEDAG, MMP23B, MSLN, MYRF, NPNT, NPW, NPY, NXPH2, OGN, OLFML1, OSR1, PARD6B, PDGFRL, PDPN, PDZK1IP1, PKHD1L1, PRSS23, RARRES2, RBP7, RDH10, REC8, RPRM, RSPO1, S100A10, SEMA3D, SEZ6L2, SFRP2, SOSTDC1, SPARC, SPRR2F, TFPI2, TMEM98, TNNT1, TPT1, TRNP1, UPK3B, VASN, WNT2B, WT1

Column: EMS171839-supplement-Supplementary_Table_7.xlsx-epicardium_foetal_markers_res_1-gene
Caption: fetal markers, 374 adult markers and 112 markers of both stages (Fig. 4a,b and **Supplementary Table 7**)
Genes (148): ACKR3, AEBP1, AHNAK, AHSP, ANKRD29, ANXA2, ANXA3, APLP2, ARHGAP22, ARL4D, ASH2L, ASS1, AXL, BCAM, BMP3, BSG, BST1, C1QL1, CAST, CAV2, CCN1, CCN2, CD151, CD47, CDH3, CFI, CHPF, CLIC3, COL11A1, COL14A1, COL18A1, COL26A1, COL4A5, COL6A1, COL8A1, COL9A3, COLEC12, CPB1, CPXM1, CRIP1, CST6, CXCL14, DHRS3, DISP1, DOCK11, DSC2, ECRG4, EMILIN2, EMP2, FABP5, FGF9, FKBP11, FNDC1, FXYD7, GAS6, GJA1, HBA1, HBA2, HBB, HBG1, HBG2, HBM, HCFC1R1, HHIP, HSBP1L1, IFITM3, IGFBP2, IGFBP4, IGFBP5, IGFBP6, INMT, KANK4, KLK5, KLK8, KRT5, LAMA5, LGALS2, LGALS3, LMAN1, LMO4, LRRN4, LY6E, LY6H, MGP, MIF, MME, MMP23B, NAXE, NECTIN2, NMU, NPC2, NPNT, NRP2, NXPH2, OBSL1, ODC1, OLFML1, OSR1, P4HA2, PDGFRL, PDLIM4, PLAC9, PLP2, PMP22, PODXL, PPIB, PRR5, PRSS23, PTGS1, RAB11FIP1, RAMP1, RBP7, RNH1, RSPO1, RSRP1, S100A16, SARAF, SCG5, SEZ6L2, SFRP2, SFRP5, SLC39A10, SMOC2, SMTNL2, SPARC, SPINT2, SPOCK2, SPRR2F, SPTAN1, SQLE, SULF2, TBX18, TFPI2, TGFB3, TMEM132A, TMEM141, TMEM88, TNFRSF12A, TNNT1, TOB1, TRNP1, TSPAN3, TSPAN4, TSTD1, UCHL1, VASN, VSIR, WNT2B

Column: EMS171839-supplement-Supplementary_Table_7.xlsx-epicardium_markers_intersect_re-gene
Caption: fetal markers, 374 adult markers and 112 markers of both stages (Fig. 4a,b and **Supplementary Table 7**)
Genes (110): ALDH1A2, AQP1, ARID5B, ASPHD1, BCHE, BICDL1, BNC1, BNC2, C19orf33, C1R, C1S, C3, CA9, CALB2, CARNS1, CCDC80, CD200, CDON, CEBPD, CFH, CGN, CLDN15, COBLL1, CPE, CRB2, CRIM1, CXADR, CYSTM1, DMKN, EFEMP1, EPHB6, EZR, FLRT2, FLRT3, FOS, FRAS1, GPM6A, GSTM3, HAS1, HTRA1, ID4, IL18, IL6ST, ITGA3, ITGB8, ITLN1, KLK11, KRT18, KRT19, KRT8, LGALS3BP, LGALS8, LRP2, MEDAG, MEST, MGST1, MSLN, MT1E, MT2A, MYRF, NEO1, NHERF1, NSG1, PAPPA, PARD6B, PATJ, PAWR, PDGFC, PDPN, PDZK1IP1, PERP, PHGDH, PKHD1L1, PLA2G2A, PLEKHH2, PLLP, PLOD2, PRG4, PROCR, PTGIS, PTPRF, RARRES1, RARRES2, RASSF7, RDH10, REC8, S100A10, S100A6, SBSPON, SDC4, SELENBP1, SEMA3B, SEMA3C, SERPING1, SLIT3, SMPD3, SNCA, SOX6, SPRY1, SULF1, SYT4, TGM1, TIMP1, TM4SF1, TMEM176A, TMEM176B, TMEM98, UPK1B, UPK3B, WT1

Column: EMS171839-supplement-Supplementary_Table_7.xlsx-epicardium_adult_markers_res_1-gene
Caption: fetal markers, 374 adult markers and 112 markers of both stages (Fig. 4a,b and **Supplementary Table 7**)
Genes (357): AADAC, ABI3BP, ABLIM2, ACSL4, ADAMTS15, ADAMTS3, ADAMTS6, ADGRD1, ADI1, ADIRF, AFAP1, AFDN, AFF1, AGBL4, ALDH1A3, ALOX15, ANKS1B, ANTXR1, ANXA1, ANXA8, AOX1, APOO, ARAP2, ARFGEF3, ARHGAP18, ARHGAP32, ARHGAP44, ARHGEF28, ARHGEF3, ARMC9, ARNT2, ATP1A1, ATP1B1, ATRNL1, B4GALT5, BAIAP2L1, BCO2, BCR, BEX3, BICC1, BIRC3, BMPR1B, C1RL, CA1, CA12, CA3, CACHD1, CACNA2D3, CADPS2, CAMSAP2, CARHSP1, CARMIL1, CCL2, CCNYL1, CD55, CDH11, CDK14, CEBPB, CFAP69, CFB, CFTR, CHAC1, CHCHD3, CHI3L1, CHP1, CHRM3, CITED2, CLDN1, CLIC4, CLIP4, CLTB, CMTM4, CNKSR3, CNTN4, COBL, COXFA4L3, CPA4, CRACDL, CREB5, CRLS1, CRY1, CTTN, CUTA, CUX1, CXCL1, CXCL6, CYB5A, DAAM1, DAPK1, DLG1, DLGAP1, DLGAP2, DNAJB9, DPP4, DPP6, DPYD, DPYSL3, DRC11, DSCAML1, DUSP1, EEF1A1, EFHC1, EFNA5, EGFR, EIF3M, ENO1, ENTREP2, EPB41L4A, ERRFI1, EVA1C, F5, FAAH2, FAM107B, FAM110C, FAM153A, FAM177B, FAM221A, FAS, FBXL13, FBXO2, FEZ2, FGFR1OP2, FHIP1A, FKBP2, FMN2, FOSL2, FRMPD4, GABRB2, GALNT9, GAS1, GCHFR, GCNT1, GFPT2, GLI2, GLS, GPCPD1, GPRC5A, GRB7, GRIN2A, GRIP1, GXYLT2, H6PD, HEG1, HIF1A, HILPDA, HIVEP3, HK2, HP, HRH1, ID1, ID2, IER2, IER3, IGF2BP2, IL15, IL1R1, IL6, IRAK3, ISOC2, JUN, KCNH5, KCNT2, KCTD8, KDM5B, KDR, KLF6, KRT7, LAMA3, LAMA4, LAMB1, LRRC1, LSAMP, MAGI2, MAL2, MAN1C1, MAP3K5, MAP3K8, MARCHF1, MARCHF3, MARK3, MAST4, MCC, MCTP2, MEGF6, MEIS2, MET, MFSD2A, MGAT4C, MICAL2, MORF4L2, MST1, MT1M, MT1X, MTHFD1L, MUC16, MYC, MYO1D, MYO5B, MYOF, NABP1, NALF1, NAMPT, NEBL, NECAB1, NEDD4L, NFKBIA, NFKBIZ, NHERF4, NHSL1, NINL, NLGN1, NNMT, NRG4, NTM, NTNG1, OAT, OOEP, PARD3B, PBX1, PCBP3, PCLO, PCNX2, PCOLCE2, PCSK5, PDE4B, PDZD2, PDZRN4, PGM2, PHACTR1, PHLPP2, PHYHIP, PIEZO2, PIM1, PLAAT4, PLEKHA6, PLEKHA7, PLIN2, PLXNA4, PNRC1, PPP4R1, PRDX5, PRDX6, PRICKLE2, PRKCI, PRKD1, PROS1, PTPN13, PTPN14, PTPRQ, PTPRT, PWWP3A, RAB17, RAB7B, RASSF8, RBFOX1, RBP1, RBP4, REEP1, RERG, RFX2, RIC3, RNF24, ROBO3, ROR1, ROR2, RORA, RPL10, RPL11, RPL13A, RPL3, RPL34, RPL41, RPL7, RPLP0, RPLP1, RPS18, RPS19, RPS23, RPS6, RPS6KA3, RPS8, RPSA, RRAS2, SAMD12, SAT1, SERPINB9, SGK1, SGMS2, SGPP2, SIK3, SIMC1, SLC16A1, SLC20A1, SLC24A3, SLC25A6, SLC28A3, SLC38A2, SLC39A8, SLC41A2, SLC47A1, SLC4A4, SLC7A2, SLC7A8, SLIT2, SLPI, SMARCD3, SNCAIP, SND1, SNX24, SNX25, SOCS3, SOX4, SPACA6, ST3GAL5, ST6GAL1, STEAP1, STEAP2, SVEP1, SYNE1, SYT1, TBC1D2B, TCEAL9, TFG, TFRC, TIAM1, TLL1, TM7SF3, TMED10, TMEM165, TMOD3, TMSB4X, TMTC2, TNFAIP2, TNFRSF11B, TNFRSF8, TNFSF14, TNXB, TOR1AIP2, TPBG, TSPAN5, TXNRD1, UAP1, UBC, UBE2E2, VAT1L, VGLL3, WFDC2, WTAP, WWC1, XPO5, YAP1, ZBTB7C, ZC3H12A, ZFP36, ZFP36L1, ZFPM2, ZNF90

Column: EMS171839-supplement-Supplementary_Table_7.xlsx-Table_S8_Adult_vs_Foetal_Contro-gene
Caption: fetal markers, 374 adult markers and 112 markers of both stages (Fig. 4a,b and **Supplementary Table 7**)
Genes (94): ACTG1, COL1A1, COL1A2, COL3A1, EEF1A1, EEF1B2, EEF1G, GABARAP, GAPDH, GNAS, H3-3A, HBA1, HBA2, HBG1, HBG2, HMGN2, HNRNPA1, HSP90AB1, IGFBP2, LINGO1, LPP, MARCKS, MARCKSL1, MDK, MIF, NACA, NME2, NPM1, PRDX2, RACK1, RBP1, RNASEK, RPL10, RPL10A, RPL11, RPL12, RPL13, RPL14, RPL15, RPL17, RPL18, RPL18A, RPL19, RPL22, RPL23, RPL23A, RPL24, RPL26, RPL28, RPL29, RPL3, RPL30, RPL32, RPL35A, RPL36A, RPL37, RPL39, RPL5, RPL6, RPL7, RPL7A, RPL8, RPL9, RPLP0, RPLP1, RPS12, RPS13, RPS14, RPS15A, RPS17, RPS18, RPS2, RPS23, RPS24, RPS26, RPS27A, RPS3, RPS3A, RPS4X, RPS5, RPS6, RPS7, RPS8, RPS9, RPSA, SOX4, STMN1, TPM1, TPT1, TUBA1A, TUBB, UBA52, VIM, ZBTB20

Column: EMS171839-supplement-Supplementary_Table_5.xlsx-module_A_state_expression-gene
Caption: to each gene module using the Louvain method of community detection (Fig. 3biii,c and **Supplementary Table 5**)
Genes (162): AADAC, ADH1B, ADIRF, ALDH1A3, ALOX15, ANKS1B, AQP1, ARHGAP18, B2M, BAIAP2L1, BHLHE40, BIRC3, BTBD9, C1QL1, C1R, C1S, C3, CA1, CA12, CALB2, CALM1, CAVIN3, CCL2, CD14, CD55, CDKN1A, CEBPB, CFAP69, CFB, CFH, CHI3L1, CKB, CLDN1, CLIC1, CLIC3, COXFA4L3, CPA4, CRABP2, CXCL1, CYP51A1, CYSTM1, DBI, DEGS1, DPYD, DSCAML1, DUSP1, DUSP6, EFEMP1, EMP3, ERRFI1, F5, FAS, FBXO2, FBXO32, FDPS, FKBP2, FMN2, FOS, GBP2, GFPT2, GPX3, GRIN2A, HAS1, HBB, HLA-A, HLA-B, HLA-F, HP, HRH1, IER2, IER3, IFI27, IL1R1, IL4R, IL6, IL6R, ITLN1, JUNB, JUND, KANSL1L, KCNT2, KLF2, KLF6, KLF9, KRT7, LEPROTL1, LRRFIP1, MAK, MAP1B, MAP7, MARCHF3, MB, MCTP2, MGST1, MSMO1, MT1A, MT1E, MT1M, MT1X, MT2A, MYOZ2, NAMPT, NFKBIA, NFKBIZ, NLGN1, NNMT, NPPB, NSG1, PCNX2, PCOLCE2, PGAM2, PHYHIP, PLA2G2A, PLIN2, PLN, PRG4, PSMB9, PTGIS, RAB11FIP3, RAB31, RARRES1, RBP4, RIC3, RNASE4, RUNX1, S100A11, S100A16, S100A6, SAMD4A, SAT1, SEMA3C, SERPING1, SGK1, SH3BGRL3, SLC28A3, SLC39A14, SLC39A8, SLC41A2, SLC47A1, SLC4A4, SLC7A2, SLPI, SOD2, SPACA6, SPON2, STEAP1, STEAP2, TCAP, TIMP1, TINAGL1, TNXB, TSC22D3, UBAP1, ULK4, VDAC1, VIPR2, VSIG2, WFDC2, YWHAH, ZC3H12A, ZFP36, ZHX2

Column: EMS171839-supplement-Supplementary_Table_5.xlsx-module_B_state_expression-gene
Caption: to each gene module using the Louvain method of community detection (Fig. 3biii,c and **Supplementary Table 5**)
Genes (23): ABI3BP, ARL6IP1, CENPF, CKS1B, CKS2, H1-3, H2AZ1, H2AZ2, H4C3, HMGB2, JPT1, KPNA2, LMNB1, LSM5, NMU, NUSAP1, PCLAF, POLR2I, PTTG1, TMPO, TOP2A, UBE2C, UBE2S

Column: EMS171839-supplement-Supplementary_Table_5.xlsx-module_C_state_expression-gene
Caption: to each gene module using the Louvain method of community detection (Fig. 3biii,c and **Supplementary Table 5**)
Genes (265): ACP1, AKAP12, ALKBH7, ANP32B, APEX1, APLP2, APOE, APP, ARF1, ATOX1, ATP5IF1, ATP5MC2, ATP6V0C, ATP6V1G1, BANF1, BASP1, BCAM, BEX1, BEX3, BEX4, BRI3, BRK1, BSG, BTG1, C11orf58, C1orf122, CACYBP, CALD1, CALM3, CALR, CALU, CAVIN1, CBX1, CBX3, CCNI, CCT3, CCT4, CCT8, CD151, CD81, CD99, CDC42EP5, CDK2AP1, CDKN1C, CDV3, CHMP5, CIRBP, CLEC11A, CLTA, COL14A1, COL18A1, COL26A1, COL5A2, COL6A1, COL6A2, COL9A3, COPZ1, COX5A, COX7A2L, CPXM1, CSNK2B, CSRP2, CTSL, CYBA, DCTN3, DDAH2, DDIT4, DDX39B, DDX46, DHRS3, DMAC1, DNAJC8, EEF2, EFNB2, EIF3F, EIF3G, EIF3H, EIF3I, EIF3M, EIF4A1, EIF4A2, EIF4EBP1, ERP29, ESD, EVA1B, FAM171A2, FXR1, FXYD1, GAS6, GNAI2, GNG10, GPX4, GPX8, GRHPR, GTF2H5, H1-10, HCFC1R1, HES4, HMGB1, HMGN1, HNRNPA0, HNRNPA2B1, HNRNPA3, HNRNPAB, HNRNPD, HNRNPR, HSP90B1, HSPA5, HSPA8, HSPD1, IER5L, IGFBP4, IGFBP5, IL11RA, ILF2, IMPDH2, ISYNA1, ITGB1, ITM2C, KDELR1, LAMTOR1, LDHB, LMAN1, LMO4, LSM2, LSM4, LSM7, LY6H, MACROH2A1, MAGED2, MAP1LC3A, MAP2K2, MCRIP1, MDH1, MEIS2, MESD, MEST, METRN, MFAP2, MGP, MMP23B, MPST, MRFAP1, MRPL11, MRPS24, MRPS34, MSRB2, MT-ND5, MYL6B, MYL9, N4BP2L2, NAP1L1, NASP, NDN, NDUFAF3, NDUFB11, NDUFB5, NIPSNAP1, NME4, NREP, NSA2, NUCKS1, NUCLEOLIN, ODC1, OLFML3, OSTC, PA2G4, PABPN1, PAFAH1B3, PARP1, PBX1, PDIA3, PDIA6, PDLIM2, PGLS, PGRMC1, PHB2, PKHD1L1, PLD3, PLS3, PNN, PPIB, PPIC, PPP1R14B, PRDX4, PRELID1, PRMT1, PRSS35, PSMA2, PSMA6, PSMB5, PTGES3, PTN, QPRT, RAB13, RAB34, RANBP1, RBM4, RBP7, RCN1, RCN2, RRBP1, RSL1D1, RSL24D1, SARNP, SCAND1, SEC11A, SELENOH, SEPTIN7, SERBP1, SERPINH1, SET, SF3B6, SFPQ, SFRP2, SH3BP5, SLC39A10, SMARCE1, SNRPF, SNRPN, SPARC, SPATS2L, SPCS1, SRP9, SRRM2, SRSF9, SSR2, SSR3, ST13, STMP1, SYPL1, TCEA2, TIMM13, TLE5, TLN1, TMED4, TMED9, TMEM132A, TMEM141, TMEM88, TMEM98, TNNI1, TNNT1, TOMM20, TOMM5, TOMM6, TPM2, TPM4, TPR, TRAPPC2L, TRAPPC5, TRNP1, TSPAN3, TXNDC17, TXNL1, UBE2E3, UBE2I, UBE2M, UBXN1, UFC1, VASN, WASF2, XRCC5, ZNF428, ZNF580

Column: EMS171839-supplement-Supplementary_Table_5.xlsx-module_D_state_expression-gene
Caption: to each gene module using the Louvain method of community detection (Fig. 3biii,c and **Supplementary Table 5**)
Genes (83): AHSP, AIF1, ALAS2, ARL5A, ASPN, BCL7C, BLVRB, BMP4, CA9, CCN2, CFI, CNN3, COL4A1, COL4A2, COL5A1, COL6A3, CPB1, CPE, CRIM1, CST6, DCN, EFEMP2, ELN, EMILIN1, FBLN2, FBLN5, FBN2, FCGRT, FKBP10, FKBP11, FNDC1, FOXP1, GJA1, GNG11, GPC3, GPX7, GSTM3, GYPC, HBM, HBZ, HSPG2, IGFBP3, KRTCAP2, LAMA4, LGALS1, LGALS2, LRRC75A, MFAP4, MIMS2, MMP2, NPW, NPY, NR2F2, OGN, OSR1, PCOLCE, PDGFA, PDGFRL, PEG3, PLAT, PLCB1, PMF1, PMP22, POSTN, PRSS23, RAD21, RAMP1, RAMP2, RNASE1, SEMA3D, SERPINE2, SFRP1, SLC25A37, SPP1, SPRR2F, SULT1E1, TAGLN, TFPI2, THY1, TMEM35B, TWIST1, VCAN, ZNF503

Column: EMS171839-supplement-Supplementary_Table_5.xlsx-module_E_state_expression-gene
Caption: to each gene module using the Louvain method of community detection (Fig. 3biii,c and **Supplementary Table 5**)
Genes (82): ABRACL, ADAMTS5, ANXA3, ARL4D, BMP3, BNIP3, C18orf32, CAPNS1, CAV1, CCT5, CDC42, COL11A1, COL2A1, CRIP1, CXCL14, DAAM1, ECRG4, EIF5A, EMILIN2, EMP2, FABP4, FABP5, FN1, FSTL1, FXYD7, GDI2, GPM6A, H2AJ, HDAC2, HHIP, HMGA1, HOXB4, HTRA1, KANK4, LAPTM4B, LEPROT, LGALS3, MAF, MGAT4C, MME, MZT2A, NME1, NPDC1, NPNT, NPR3, NRP2, NUDC, NXPH2, OBSL1, OLFML1, P4HA2, PATJ, PDAP1, PEG10, PERP, PLAC9, PODXL, PPP1CB, PRR5, RDH10, RHOA, RNASEH2C, SARAF, SBSPON, SCG5, SFRP5, SLC2A1, SLIT3, SMS, SOX6, SPINT2, SPOCK2, SQLE, TGFB3, TLL1, TSTD1, TTN, TXNRD1, UCHL1, WNT2B, YWHAB, YY1

Column: EMS171839-supplement-Supplementary_Table_5.xlsx-module_F_state_expression-gene
Caption: to each gene module using the Louvain method of community detection (Fig. 3biii,c and **Supplementary Table 5**)
Genes (208): ACTB, ANAPC11, ANXA2, ANXA5, AP2M1, AP2S1, APRT, ARPC1A, ARPC2, ARPC3, ARPC5, ATP5F1C, ATP5F1D, ATP5F1E, ATP5MC3, ATP5MF, ATP5MG, ATP5MJ, ATP5MK, ATP5PF, ATP5PO, ATP6V1F, BLOC1S1, BTF3, C12orf57, C19orf53, CALM2, CD59, CFL1, CHCHD2, COMMD6, COPE, COPS9, COX4I1, COX6A1, COX6B1, COX6C, COX7C, COX8A, COXFA4, CUTA, DAD1, DDT, DMKN, DRAP1, DYNLL1, DYNLT1, EDF1, EEF1D, EID1, EIF1, EIF3E, EIF3K, ELOB, ENY2, ERH, FAU, FIS1, FKBP1A, FTL, GADD45GIP1, GNG5, GSTP1, GUK1, H3-3B, HIGD2A, HINT1, HNRNPK, HSBP1, HSP90AA1, HSPB1, HSPE1, ITM2B, KRT10, KRT18, KRT8, LAPTM4A, LDHA, LSM3, MGST3, MICOS10, MRPL51, MRPS21, MYL12A, MYL12B, MYL6, MZT2B, NDUFA11, NDUFA13, NDUFB10, NDUFB2, NDUFB7, NDUFB8, NDUFC2, NDUFS5, NDUFS8, NEDD8, NHP2, NICOL1, NOP10, NPC2, OAZ1, OST4, PARK7, PDCD5, PFDN5, PFN1, PHPT1, POMP, PPDPF, PPIA, PRDX1, PRDX5, PSMA1, PSMA4, PSMA7, PSMB1, PSMB6, PSMD8, PSME1, PTMA, PTMS, RABAC1, RAC1, RAN, RARRES2, RBX1, RHOC, RNF7, RPL13A, RPL21, RPL22L1, RPL27, RPL31, RPL34, RPL35, RPL36, RPL36AL, RPL37A, RPL38, RPL4, RPL41, RPLP2, RPS10, RPS11, RPS15, RPS16, RPS19, RPS20, RPS21, RPS25, RPS27, RPS28, RPS29, RTRAF, S100A10, SAP18, SEC61B, SEC61G, SELENOW, SEM1, SERF2, SF3B5, SIVA1, SKP1, SLC25A3, SLC25A5, SLC25A6, SNRPB, SNRPB2, SNRPD1, SNRPD2, SNRPE, SNU13, SNX3, SOD1, SRM, SRP14, SSBP1, SSR4, SUB1, SUMO2, TBCA, TMA7, TMEM14C, TMSB10, TPI1, TRAPPC1, TRIR, TRMT112, TUBA1B, UBB, UBC, UBL5, UQCR10, UQCR11, UQCRB, UQCRH, UXT, VDAC2, VPS28, WDR83OS, YBX1, YWHAE, YWHAQ, YWHAZ, ZC3H15, ZNHIT1
